Paper: PMC9665386
Gene lists read by software from the paper's tables and supplementary files (Rummagene). Names were converted to human gene symbols, whatever the organism studied; row order is not kept.

Column: pone.0275865.s001.docx-10-Unnamed_0
Caption: were used for cancer treatment before ICI treatment for five patients (S1 Table in **S1 File**)  (DOCX)  Click here for additional data file
Genes (9): C12orf57, C2, C3, C4A, C5, C6, C7, C9, SUPT20H
